Paper: PMC5980726
Source: Rummagene, which extracts columns of genes from supplementary tables. Genes are given as human symbols even where the study used another organism, and not in the table's order.

Column: v1.xml-Table_2-Gene_Name
Genes (9): CD33, COL9A3, EFCAB7, ENPP3, FNDC1, NQO2, ZNF551, ZNF655, ZNF667
